Paper: PMC7610801
Source: Rummagene, which extracts columns of genes from supplementary tables. Genes are given as human symbols even where the study used another organism, and not in the table's order.

Column: EMS118378-supplement-Extended_Data_Source_Data_6a_c.xlsx-ED_6a_and_c-gene_name
Genes (29): ATG4B CAPN1 CAPN2 CAPN5 CAPN7 CAPNS1 CASP1 CASP3 CASP4 CASP6 CASP7 CASP8 CASP9 CTSA CTSB CTSD CTSF CTSK CTSL CTSS CTSZ GBP1 GBP2 GBP4 GBP5 GBP6 GBP7 IL18 IL1B
